Source: Rummagene, which extracts columns of genes from supplementary tables. Genes are given as human symbols even where the study used another organism, and not in the table's order.

Genes (8): ATF4, DDIT3, IL6, MRC1, RPS18, TLR4, VIPR1, VIPR2
Column: cells-14-00769.nxml-Table_4-Gene

Paper: PMC12153799
